Gene lists read by software from the paper's tables and supplementary files (Rummagene). Names were converted to human gene symbols, whatever the organism studied; row order is not kept.

Genes (5): AQP9, DHODH, SLC10A1, HIBADH, PRPS1L1
Column: main.nxml--Gene
Caption: target enzymes with a membership grade for VBOF greater than 0.762, as listed in **Table 2**  Optimal single antiviral target enzymes determined using the NHDE algorithm. ηVBOF, ηCV, and ηMD are the membership grades for viral biomass growth rate, cell viability, and metabolic deviation, respectively, for the treated and perturbed cells. Higher ηVBOF, ηCV, and ηMD indicate lower viral biomass growth rate, higher viability of treated and perturbed cells, and smaller metabolic alterations to the host, respectively. No. Drug denotes the number of drugs listed in the DrugBank database (https://go.drugbank.com/) that modulate the related geneDHODHPRPS1L1HIBADHAQP9SLC10A1

Genes (21): PRPS1L1, STARD3, ACADSB, DPYS, TK2, AKR1C4, NADSYN1, AQP9, UMPS, DHODH, SLC10A1, UCK2, HIBADH, SLC46A1, SLC6A19, AQP8, CAD, GK, SLC1A6, IDH2, SORD
Column: mmc1.xlsx-Enzyme-drugs-Gene; mmc1.xlsx-Abbrevation-Enzyme-Symbol

Paper: PMC8843340
